Source: Rummagene, which extracts columns of genes from supplementary tables. Genes are given as human symbols even where the study used another organism, and not in the table's order.

Genes (252): COL6A5 TMEM247 FAM220A SLC4A1 LAIR1 EYA4 CDC6 KIZ NDUFA3 APOL6 DPY19L2 ITPRID1 PECAM1 AGBL2 UPRT CCDC125 PLEKHG2 EFCAB6 CDHR2 FAM111A CGAS BRS3 KCNK6 IQUB STING1 CD2 CEP295 SLC13A2 ABCC9 LYVE1 CSF2RB MKI67 PIGR CD244 CGREF1 UBTFL1 CNTLN MS4A1 SPMAP2L TBC1D32 MS4A14 TMPO CD300A MAP3K6 MEGF9 ATF7IP2 KLRC1 SLC24A1 CCNB3 KIF20B MAPK9 ECM1 TSPAN10 IHO1 FLVCR1 TMC5 FAM114A1 SCN1A CDK5RAP2 RELCH GPRASP1 ATRIP SLC16A4 RTN3 CEP152 SMCO2 NEU3 MYCBPAP CEACAM1 SAMD9L COL5A3 SCN9A SCIMP SCN5A XPR1 SULT2B1 CCDC180 SCN7A LRRIQ4 RIBC1 PCED1B ETAA1 SLC12A1 CD55 PLG FFAR2 CCDC179 CFAP91 FBXO11 SLC5A8 PTPRJ FAM161A LCA5 CAMK4 CPXCR1 CD86 MARCO MED1 TMEM236 MAPK8 OLFML2B NDUFAF2 TPM3 COL4A2 COL5A1 GPA33 MLH3 SAMHD1 SON LRIF1 FCHSD1 TACC2 GORAB GIMAP8 LIPE LAG3 LRRD1 PODXL AFG2A FAM221A UBR2 SIGLEC10 IQCC TRPM7 MMP9 TMEM131L ZBTB40 LRRN4 GCC2 ENPEP ACCSL NIN CCDC121 CKAP2L ITPKB FGG KIAA0586 RESF1 PRG2 ERICH3 SPAG17 CNTRL ANTXR2 FPR2 IFNLR1 CAPS2 UBE2U CNGA1 SERPINA10 RSPH3 CD74 PKD1L1 IFNGR1 DTX3L CCDC186 RP1 CAGE1 GOLGA4 FAM124A ZC3HAV1 COL1A2 ZDBF2 SPZ1 CARD6 FSIP1 CEBPZ FYB1 ARMCX2 VWA3B AK9 PPP1R3F TRIB3 FETUB TMEM154 CCDC160 FAM186B ITGB1 SLC30A1 IFNAR1 EFCAB5 GYPA PTGER4 ARHGEF5 SLC26A8 ITGAL ARHGEF28 SPN ARMCX5 SLX4IP IDO1 VPS13B ORC1 CACNA1C TERF2 SPATA3 ESAM LRRIQ1 R3HCC1L CD34 CFAP210 PPP1R3A ZRANB3 RIPK3 PLEKHG4 ENG GALNT7 ZC3HC1 ABCC3 RIPOR1 IL1R1 CEP57L1 MIA2 CD300LF ACE2 FANCD2 COL16A1 MAPK10 MSH6 RNFT1 SLC39A5 GOLGB1 GABRQ ALPK2 CENPA BCLAF1 PDE5A SIRPA TRO PRR14L EFCAB13 ARAP2 NLRP1 AKAP14 PHACTR2 SLC29A1 CATSPER2 PRKDC SIGLEC5 PTPRC NLRC5 FAM178B CCT8L2 PILRA CPAP AXDND1 SLC19A3 SPACA1 COL4A3 AAK1 ABCC12 CENPH COL3A1
Column: supp_gr.232645.117_Supplemental_Table_S5.xls-ordered-Name
Caption: Supplemental Material

Genes (375): FNIP1 PNPLA8 DNMT1 POPDC2 ECM1 FAM161A ABCC12 HYDIN POLL MCM9 CENPA VWCE ANKRD35 COL10A1 SAMD9L WDFY4 SIRT1 FAM186B PPP1R15A COL7A1 INPP5J BTBD8 CLEC14A NDUFA8 VRK3 GFY NPNT BRIP1 SPINK5 SH2B1 CSF2RB ADAMTS14 CIRSR DNAI1 SLK COL19A1 TMX4 ZFAND2B RSPH4A ERCC6 ZCWPW1 TENT5B MARCO LRRC42 IL21 KDM4A LETM2 COL5A3 ARHGAP30 CD300LG ALPK2 RNF6 MON1B ZZZ3 PDCD11 ASXL1 RIPK1 ATF6B CCDC71 DDX10 USHBP1 TOP3A COL6A6 RIF1 IRGQ STX18 SLC16A14 MOV10 COL27A1 CEBPZ SWT1 POLR1G ZNRF4 BRCA1 MOCS1 EIF5B TTC14 TOMM34 MTDH IDO1 R3HCC1L ZNF362 DIS3 NACAD SPAG17 SOWAHA VEGFB INF2 AKAP12 ZNF205 TTC1 AAAS PMEL PAPPA2 CYLC1 TRDN CALD1 PECAM1 APLF OTOL1 UPF3A MAVS NSUN7 TRMT1L TET2 GP5 ECM2 LRRIQ4 FKBP15 SPARCL1 PPIE TSPYL1 CCDC34 MSH3 NLRP1 RNF145 SC5D TP53TG5 HEMGN DNAJC12 AK9 SPACA1 ERICH3 DDX27 RTL1 GSPT2 TMEM198 L1TD1 COL13A1 CATSPER2 FOXR2 STAP2 ERCC5 DAXX MIER1 CCDC63 EFCAB12 MKRN3 PPP4R2 CEP95 GOLM1 PANK1 AKAP13 LAIR1 APTX BRD10 LRRN4 EHBP1L1 TRMT1 MAP2 SCEL DGKK THPO TTLL6 CCDC24 POLR1F PHF20L1 COL4A3 VEZT ZFP37 NIBAN1 PRELP VTN MKI67 NOVA1 SEC16B PBDC1 VWA5B2 TMC5 ERICH5 IFIH1 CNTLN MED13 ADAT1 COL3A1 MYCBPAP NIFK STXBP5L KIF18B TMPRSS9 ADIPOQ COL16A1 GIMAP6 COL23A1 COL24A1 KLHDC7A DENND4B DTX3L ZRANB1 RHNO1 MEPE CSF1 ZNF638 COL28A1 HRC TESK1 LIPE PRR14L CFAP210 NES KIZ BUD13 TSGA13 TRIM55 HJURP TSC22D1 MAP7D2 GNL2 WASF1 COL1A2 WDR64 CENPQ NLRP10 TMPO ATF7IP KCTD18 TLE6 RBM34 ORC6 ZSCAN29 PRSS36 GAPT POLK CDC20 COL6A5 SAMD15 MYOF HSD11B2 FPR2 FAM114A2 SPRR3 POLD1 PHACTR2 NGLY1 CCDC149 PLEKHO2 SYTL2 TERF1 REM2 FAM111A CCT8L2 ATP1B4 CLSPN CEP70 DNAAF11 APOBR GMIP EVI5 FAM222B MIEF2 AFTPH PDE11A ADM2 UFL1 HK3 TSPYL5 ADAM28 CACNB2 DDI2 KIAA1614 GAA CCDC160 TRIM25 CCDC81 NDUFB11 HRG AKNA ZNF473 NEIL2 MMP9 WASHC4 VWDE NLRP5 SAP25 FOXD2 TACC2 TOR1AIP2 TAF1D ADGB ELAC2 NDUFAF1 IQUB PILRA PALS1 UBXN1 PLA2G3 CELSR3 ZC3H13 TEP1 EXD2 EML4 ITPRID1 IFT122 NDUFS5 CRNN DDX56 FAN1 PODXL EVPL MLF1 NASP PRKRIP1 PNMA5 TEX14 NUSAP1 COBLL1 CD34 KNG1 XIRP1 DNLZ REST UIMC1 ERI1 TCHHL1 PRR30 ADGRG2 UPF3B ANKRD53 MYL6B EIF4E2 MRPS35 CASP8AP2 PRRT3 CSPP1 PNMA3 CHGB FCAMR FCN1 CCT4 CCDC17 RTL3 RBM28 RNF168 CCDC77 CIZ1 USP40 SLC22A9 CPSF4 CREB3L3 TTF2 PRRC2B ARHGEF28 STK35 KLHDC4 CDSN NSRP1 SYTL1 RSPO3 AKIP1 MPHOSPH8 SH2D3C NPFF RPUSD2 GOLIM4 RTL5 MTMR11 ZNF292 SLC39A7 EFCAB5 SLC35D3 MEGF9 CCDC107 SPATA3 OCEL1 ESF1 PTPN5 GPR149 ORC1 RPS2 TET3 DCST1 LYAR EGR4 ADAR DKC1
Column: supp_gr.232645.117_Supplemental_Table_S5.xls-disordered-Name
Caption: Supplemental Material

Paper: PMC6028134
